Paper: PMC12166093
Gene lists read by software from the paper's tables and supplementary files (Rummagene). Names were converted to human gene symbols, whatever the organism studied; row order is not kept.

Column: 41531_2025_1027_MOESM1_ESM.docx-9-Gene_symbol
Genes (20): NR1H3, CPA1, SIGMAR1, ACR, CNR1, LAP3, DRD4, KYNU, CNR2, FABP1, APEX1, ADRA1D, CASP1, HAO1, FDPS, PPARG, CASP9, RNPEP, CASP3, HTR1A
